Paper: PMC11768054
Gene lists read by software from the paper's tables and supplementary files (Rummagene). Names were converted to human gene symbols, whatever the organism studied; row order is not kept.

Column: microorganisms-13-00149.nxml-Table_1-SNP_Indel
Genes (5): TG, TBXT, CTSG, GC, ASAH1
